Paper: PMC5510189
Source: Rummagene, which extracts columns of genes from supplementary tables. Genes are given as human symbols even where the study used another organism, and not in the table's order.

Column: MOL2-11-140-s002.docx-0-Gene; MOL2-11-140-s002.docx-1-Gene
Caption: Table S1. Top‐ranked 48 gene transcripts for stratifying metastatic‐lethal vs. nonrecurrent prostate cancer. Table S2. Number of times the 48 transcripts were selected. Table S3. Functional classification of 23 genes represented by the validated transcripts. Table S4. Summary of gene expression panels to predict prostate cancer prognosis  Click here for additional data file
Genes (48): ABCB1, ALDH1A2, CCDC144A, CCNA2, CDH6, CENPE, CHAT, CHN1, CLTCL1, CST2, DGKB, DPT, FAT4, FBLN1, FBXO36, FOSB, GABRA2, GPR183, HIVEP3, ITGA11, IVNS1ABP, KLC3, MRPS5, MT1A, NR4A2, NUF2, OR5P2, OSGIN1, PI15, PJA1, PLCL2, PLPPR4, PNMA8A, PTPN6, SELE, SIGLEC8, SLC10A7, SLCO1A2, SPRY4, SRD5A2, SRSF1, TIPARP, TNFRSF19, TNFSF4, TOR1AIP1, TPX2, TSC22D3, ZNF704

Column: MOL2-11-140-s002.docx-2-Gene_Symbol
Genes (23): ALDH1A2, CCNA2, CENPE, CLTCL1, CST2, DPT, FBLN1, FBXO36, ITGA11, KLC3, PI15, PJA1, PLCL2, PNMA8A, SELE, SIGLEC8, SPRY4, SRD5A2, TNFRSF19, TNFSF4, TPX2, TSC22D3, ZNF704
